Paper: PMC13535328
Source: Rummagene, which extracts columns of genes from supplementary tables. Genes are given as human symbols even where the study used another organism, and not in the table's order.

Column: cir-25-0794_figure_s2_supps2.pdf-1-Unnamed_0
Genes (5): C2 C4A C5 C6 C7

Column: cir-25-0794_figure_s4_supps4.pdf-1-S19
Genes (11): FAU HTR1E RPS20 RPS21 RPS23 RPS24 RPS25 RPS26 RPS27 RPS28 RPS29

Column: cir-25-0794_tables_s1-s6_suppst1-6.xlsx-Table_S4-Unnamed_2
Genes (6): CD19 CD4 CXCR6 GZMB LAMP1 PTPRC

Column: cir-25-0794_tables_s1-s6_suppst1-6.xlsx-Table_S6-Unnamed_1
Genes (9): CCR7 CD24 CD274 CD40 CD86 FCGR1A ITGA4 PTPRC XCR1
